Paper: PMC3217937 (part 15 of 20)
Source: Rummagene, which extracts columns of genes from supplementary tables. Genes are given as human symbols even where the study used another organism, and not in the table's order.

Column: 1756-0500-4-471-S5.XLS-sourceBatch660110-Mantle_cell_lymphoma_Rosenwald_A_et_al_2003
Caption: In the total of 7**5**  Additional file 5Table S4. 72 differentially expressed gene sets  Click here for file
Genes (770): A2M A4GALT AARS1 ACACA ACTB ACTG1 ACTL6A ACY1 ADARB1 ADORA2A ADSL ADSS2 AGO2 AIFM1 AK2 AKAP1 AKAP11 AKAP17A AKIRIN2 ALDOA ALDOB ALKBH1 ALOX5 ANP32A ANPEP AOAH AP1G1 APEX1 APOO APRT ARAF AREL1 ARHGAP1 ARHGAP19 ARHGDIB ARHGEF6 ARID5B ARMCX6 ASF1A ASNS ASPM ATAD1 ATF3 ATF4 ATG12 ATIC ATP1A1 ATP2A2 ATP5F1B ATP5MG ATP5PF ATP5PO ATR ATXN2 AUP1 AURKA AURKB BACH2 BAK1 BCAT2 BCL2 BCL7A BEND4 BFAR BIRC3 BLMH BMPR2 BNIP1 BRAP BRCA1 BST2 BTK BUB1 BUB3 BUD31 C12orf57 C21orf58 C2orf69 C5 CABIN1 CALM2 CALR CAMK2D CAMP CASP3 CBFB CBLB CBS CBX5 CCDC47 CCDC50 CCDC97 CCL3 CCL4 CCN1 CCNA1 CCNB1 CCND1 CCNE1 CCNF CCPG1 CCR2 CCT3 CD180 CD36 CD3G CD40 CD47 CD48 CD52 CD53 CD63 CD7 CD72 CD86 CDC123 CDC14B CDC20 CDC25C CDC37 CDC42 CDCA2 CDH1 CDK1 CDK18 CDK2 CDK4 CDK7 CDK9 CDKN1C CDKN2C CDKN3 CDT1 CEBPB CELSR2 CENPE CENPF CENPW CEP120 CEP152 CEP192 CEP55 CFAP20 CFLAR CGGBP1 CHAF1A CHD7 CHEK1 CKS1B CKS2 CLK2 CLPP CLU CNOT10 CNOT9 CNRIP1 COASY COL4A2 COPS4 COPS5 COX15 COXFA4 COXFA4L2 CPSF6 CR2 CREB1 CRELD2 CRIP2 CSAD CSF3R CSK CSNK2A2 CSNK2B CSTB CSTF3 CTNNBL1 CTPS1 CTSB CUL2 CXCL8 CYB5B CYBB CYCS CYP51A1 CYRIA CYSTM1 DAD1 DAXX DCAF7 DCK DCLRE1A DCP2 DCXR DDB1 DDIT3 DDOST DDX1 DDX11 DECR1 DEK DGKA DGKD DKK1 DNA2 DNAJC19 DNMT1 DNPH1 DOCK8 DPP4 DPYD DUSP5 DUT DVL3 DYRK2 DYRK4 E2F3 E2F4 EEF1D EHD3 EIF1AX EIF2S2 EIF3B EIF3E EIF3H EIF3J EIF4A2 EIF4E EIF4EBP1 ELF4 ELK1 ELOB ENO1 ENOSF1 EPHA1 EPHB4 EPRS1 ERBB4 ERCC1 ERG28 ERP44 ETS1 EWSR1 EXOSC5 EXT2 F2RL2 F5 FABP5 FADD FADS3 FAIM FAM76A FAR1 FASTKD4 FBL FBXO25 FCER1G FCGRT FCRL4 FEN1 FERMT2 FLI1 FMR1 FNBP1 FNDC3A FOSL2 FOXN3 FUBP3 FXR1 FYRD1 G6PD GABARAPL2 GABBR1 GAPDH GART GBP1 GFOD1 GGCT GINS2 GLA GLIPR1 GLO1 GLS GMIP GNAI1 GNAI3 GNAS GNB1L GNB2 GNB5 GNGT2 GOT1 GPATCH2L GPR160 GPR4 GPX1 GSK3A GSK3B GSPT1 GSS GSTM4 GSTO1 GTSE1 HADH HBG2 HCFC1 HDAC1 HDAC3 HDGF HEMK1 HHEX HIP1 HJURP HMGA1 HMGB1 HMGB2 HMGN2 HNRNPA2B1 HOXD9 HP1BP3 HPRT1 HPS5 HPX HSP90AA1 HUWE1 HVCN1 IARS1 IARS2 ICAM2 IDE IFI16 IFI44 IFITM1 IFITM3 IFNAR1 IGBP1 IGF2R IGFALS IGLL1 IK IKBKE IL13RA1 IL15RA IL2RB IL2RG ILF2 INPPL1 INSR INTS2 IRAG2 ISG20 ITGA2 ITGA4 JPT1 KBTBD2 KDSR KHDRBS3 KIF11 KIF14 KIF23 KIT KLF10 KLHL14 KNL1 KPNB1 KTN1 LAMTOR3 LDHA LGALS1 LIG1 LMNB1 LNPK LRCH1 LRRC41 LRRC47 LRRK2 LSM12 LSM2 LSM6 LSP1 LTK LYN LYPD5 MAD2L1BP MAFG MAL MAP2K1 MAP2K3 MAP4K1 MAPK13 MAPK14 MAPK3 MAPK7 MAPKAPK3 MAPRE1 MAT2A MAX MAZ MCFD2 MCM2 MCM4 MCM5 MCM7 MCRS1 MDGA1 MDH1 MED10 MED14 MED16 MELK MEN1 MEST MFHAS1 MFSD8 MGLL MGST2 MIF MKI67 MLF2 MLH1 MMD MMP1 MNDA MPO MPV17 MRPL11 MS4A7 MSH6 MTHFD2 MTRF1 MUTYH MXD1 MYBL1 MYBL2 MYC MYLIP MZB1 N4BP2L1 N4BP2L2 NAA40 NAMPT NCAPH NCOR2 NDUFA1 NEIL3 NEK2 NEO1 NFKB2 NFKBID NFYA NKTR NLK NME1 NME4 NOL7 NOMO1 NOP2 NOP56 NOTCH1 NPM3 NR4A1 NSD2 NT5E NTHL1 NUDT9 NUFIP2 NUP210 ODC1 OS9 OTUB1 PA2G4 PAK2 PARP1 PARP14 PBK PCNA PCOLCE2 PDCD10 PDCD5 PDGFRA PDHB PDIA4 PDS5A PEA15 PECAM1 PEX1 PGD PGRMC2 PHB2 PHKB PIF1 PIK3CG PKIA PKMYT1 PKN2 PLCXD1 PLK4 PLXNB1 PMAIP1 PNOC PNP PNRC1 POLD1 POLD2 POLE POLE2 POLG2 POLI POLQ PPAT PPEF1 PPIB PPM1A PPM1D PPP1CA PPP2R1A PPP2R5D PPP3CA PPP4C PRDX6 PRELID1 PRKCB PRKCQ PRKDC PRMT1 PRPF31 PRPS1 PRRC2A PSD4 PSMA7 PSMB4 PSMB8 PSMD3 PSME1 PSME3 PSME4 PTBP1 PTBP3 PTCH1 PTGES PTGS1 PTMA PTP4A3 PTPA PTPN13 PTPN6 PTPN7 PTPN9 PTPRE PTPRM PTPRO PTPRU RAB11A RAB30 RABIF RAC1 RAD21 RAD23B RALY RAN RAPGEF6 RASGRP2 RB1 RBBP6 RBM15B RBM38 RBX1 RCC1 REEP5 RFC3 RFX2 RFXAP RGS13 RGS5 RHEB RIC1 RICTOR RIMKLB RIN3 RIPK1 RIT1 RMND5B RNF40 RNPEP RPA1 RPA3 RPIA RPL8 RPLP0 RPLP1 RPRD1A RPS16 RPS21 RPS5 RRM2 RUVBL2 SAMD1 SAMSN1 SATB1 SCAF1 SCAF4 SDHB SEC16A SEC23B SERPINA9 SET SETX SF3B4 SFPQ SFSWAP SFT2D1 SHC1 SKA3 SLC15A2 SLC25A3 SLC26A2 SLC29A1 SLC2A3 SLC2A5 SLC35A2 SLC39A14 SLC3A2 SLC5A6 SLFN11 SMAD2 SMAD5 SMARCA2 SMC4 SMN2 SNAP25 SNRNP200 SNRPA SNX5 SNX9 SOCS1 SOCS5 SP100 SP3 SP4 SPTLC2 SRP14 SRPK2 SRSF7 SS18L2 SSBP1 SSR1 SSR3 ST6GALNAC5 STAG1 STAG2 STAT2 STAT4 STAT6 STIM1 STIM2 STK24 STK39 SUB1 SUMO1 SUPT16H SUPT20H SUSD6 SYK SYNJ2 SZRD1 TACC1 TACC3 TAF10 TAF6 TAP2 TAX1BP1 TCF12 TCTA TCTN1 TERF2 TFRC TGFBR2 THADA THOC6 TIE1 TIMCC TIMMDC1 TK1 TM4SF1 TM7SF3 TMBIM4 TMEM106B TMEM165 TMEM223 TMEM39B TMEM54 TMEM88 TNFAIP1 TNFAIP2 TNFRSF10D TNK2 TNKS2 TNPO1 TOP1 TOP2A TP53BP1 TPI1 TPR TRADD TRAF5 TRAM1 TRAT1 TRIB2 TRIB3 TRIM39 TRRAP TSPAN17 TSPAN7 TTC3 TTC7A TTK TUBA1B TUBA4A TUBG1 TXLNA U2AF1 U2AF2 UBE2A UBE2J1 UBE2L6 UBE2S UBE2Z UBE3C UBE4A UBL5 UCK2 UCKL1 UGP2 UHRF1 UNG UPP1 UQCRB UQCRC1 USP25 USP6NL USP8 VAC14 VBP1 VEGFB VPS13B VPS35 WAS WASHC4 WEE1 XDH XPC XPO1 XRCC5 XRCC6 YME1L1 YWHAQ YY1 ZBTB33 ZBTB48 ZFAND3 ZFAT ZFPM2 ZHX2 ZNF202 ZNF207 ZNF24 ZNF292 ZNF322 ZNF592 ZNF672 ZRANB2

Column: 1756-0500-4-471-S5.XLS-sourceBatch660110-Follicular_lymphoma_stage_Dave_S_S_et_al
Caption: In the total of 7**5**  Additional file 5Table S4. 72 differentially expressed gene sets  Click here for file
Genes (1154): AAGAB AAMDC ABCA1 ABCB1 ABHD12B ABHD17B ABHD3 ABHD5 ABLIM2 ACADS ACAP1 ACAP3 ACE2 ACKR5 ACSL6 ACTG2 ADAD1 ADAM12 ADAMTSL1 ADAT2 ADGRF5 ADGRV1 ADH1B ADPRH ADRA2C AFF2 AFF4 ALDH9A1 ALS2CL AMIGO1 AMMECR1 ANAPC13 ANGEL1 ANKFY1 ANKIB1 ANKRD54 ANKS1B ANTXR2 ANXA1 ANXA3 AP4S1 APC2 APH1B API5 AQP3 ARAF ARB2A ARFGEF2 ARHGAP18 ARHGAP20 ARHGAP27 ARHGAP4 ARHGAP42 ARHGEF26 ARID1B ARID5B ARL6IP6 ARNT ART4 ASB14 ASB4 ASIP ASMTL ATF7 ATF7IP2 ATOH8 ATP10A ATP11B ATP2B1 ATP2B3 ATP2C2 ATP5MG ATP6V0A2 ATP8A2 ATP8B1 ATP9B ATXN10 ATXN3 AUH AVL9 AZI2 B4GALT6 B4GALT7 B9D1 BACH2 BAD BAG4 BAIAP2 BARD1 BBOX1 BBS10 BBS5 BCAN BCAS1 BCKDHA BCL10 BCL6B BCL9L BDP1 BHMT2 BICD1 BNC2 BPIFA2 BRAP BRD10 BRD3 BRMS1L BRPF1 BTRC BUB1 C11orf24 C11orf58 C11orf86 C12orf56 C18orf21 C18orf32 C19orf44 C1QTNF6 C2CD4C C2orf69 C6orf120 C7 C9orf50 CA13 CACNA1E CADM1 CALD1 CAMK4 CBL CBLL1 CCDC15 CCDC150 CCDC159 CCDC183 CCDC32 CCDC6 CCDC61 CCDC69 CCDC8 CCDC85A CCR10 CCR2 CD160 CD1B CD1E CD209 CD274 CD2AP CD44 CD48 CD53 CD58 CD59 CDC37L1 CDC50B CDH6 CDK2AP2 CDK6 CDKN2A CDO1 CEBPG CEP104 CFAP46 CFTR CHCHD10 CHD9 CHDH CHEK1 CHRDL1 CHRM3 CHRNB1 CHRNB2 CHST15 CILK1 CISD3 CITED2 CITED4 CLASP2 CLCN5 CLCN7 CLDN17 CLDN23 CLDN5 CLIC3 CLSTN3 CLXN CMA1 CMTM1 CNIH3 CNNM1 CNOT6 CNOT9 CNTD1 COA1 COL1A2 COL4A3 COLEC11 COMMD6 COPA COPS3 COPS8 COPZ1 COQ8B CORO2A COX4I1 CP CPA3 CPNE8 CPXM2 CRABP2 CREB3L2 CRHBP CRTC3 CRYAA CS CSNK1G1 CSTF3 CTLA4 CTSG CTSW CUL2 CUL5 CUX1 CUX2 CXCL12 CYP19A1 CYP20A1 CYP27B1 DAB2IP DAGLA DAGLB DAO DAZL DCAF8 DCC DCLK1 DCLK3 DCT DDHD1 DDI2 DDR1 DDX39B DEFB127 DEFB132 DENND2A DENND2C DENND5B DGKQ DHDH DHODH DHRS7 DIO2 DIRAS1 DIRAS2 DIS3L2 DLC1 DLG1 DLL4 DNAH10 DNAH2 DNAJC18 DNTTIP2 DOCK5 DOK3 DPF3 DPH3 DPM1 DPP8 DRC9 DSEL DSTYK DTD2 DTNB DUSP5 DYM DYNC1LI2 DYNC2LI1 DYNLL2 DZIP3 E2F1 EBAG9 EBF1 ECE1 ECPAS EDC3 EDIL3 EEF1A1 EEF1AKMT2 EFCAB6 EFNA3 EGFLAM EHF EID2 EIF1B EIF3B EIF3D EIF3G EIF4B ELANE ELF4 ELMOD2 ELOVL2 ELOVL4 EME1 EML4 ENKD1 ENOSF1 ENTPD1 EPB41 EPHA4 EPHA7 EPHB3 EPPK1 ERBB4 ERBIN ERGIC2 ERLEC1 ESCO1 ESCO2 ESD ESR1 ETS1 ETS2 EVC EVI5 EXOC3 EXOC5 EXPH5 EXT1 FAAP20 FAHD2A FAM110B FAM111A FAM124A FAM162A FAM168B FAM193B FAM217A FAM241B FAM76B FANCI FANCL FANCM FBXL5 FBXO33 FBXO4 FBXO9 FDXACB1 FERMT1 FGF4 FGFBP2 FGFBP3 FHIT FHOD1 FICD FILIP1 FKBP11 FKBP15 FKBP2 FLRT2 FLT1 FLT3 FNDC5 FOSL2 FRG1 FRS2 FSD1L FUT4 FYRD1 FZD6 GABRA2 GABRA3 GALNT8 GAS6 GATM GDAP1 GET1 GFAP GFER GGA1 GGACT GGNBP2 GGPS1 GHSR GIMAP8 GIP GIT2 GJA5 GJB2 GJD4 GLDN GLS GLT8D1 GLTP GMCL1 GNA13 GNAI2 GP2 GPBP1 GPC6 GPD1 GPR132 GPR146 GPR157 GPRC5B GREM2 GRM7 GRSF1 GSPT1 GSTT2 GTF2H1 GTPBP10 GTPBP4 GTSE1 GUCD1 GUSB GXYLT1 GZMB GZMH H1-4 H2AC8 H2BC12 H3C10 HADHB HAUS1 HCST HDGFL2 HEBP2 HECW2 HEY2 HGFAC HINT3 HIPK2 HLA-DRB4 HMCN1 HMGCL HMHB1 HNRNPD HOXA2 HOXA5 HOXD8 HOXD9 HRH3 HSD11B2 HSP90AA1 HSPA14 HSPD1 HTN3 HYCC2 IBA57 ICE1 IER2 IFFO2 IFIT1 IFIT2 IFT80 IGLL1 IGSF10 IK IKZF2 IL10 IL17RD IL1RAP IL21R IL22RA2 IL2RB IL36B ILK ILRUN IMPDH2 ING3 INKA1 INPP4B INPP5A INPP5F IRS1 IRX2 ISM1 ISY1 ITGA5 ITGB1BP2 ITIH2 ITPR1 ITPRID2 ITSN1 JAZF1 JPH2 KAT2B KAT8 KCNC4 KCNH2 KCP KCTD20 KDM4C KIAA0930 KIAA1549 KIAA1755 KIF26A KISS1R KIZ KLF7 KLHDC2 KLHDC7B KLHL14 KLHL20 KLHL5 KLHL9 KLK7 KLRG2 KMT2C KNL1 KRTAP4-3 LACC1 LAMB3 LAMP5 LBR LCORL LDOC1 LILRA4 LILRB5 LINGO2 LINS1 LMTK2 LPAR1 LPAR5 LPCAT2 LPIN3 LRCH3 LRGUK LRRC15 LRRC4C LRRC59 LRRC7 LRRC8B LRRIQ3 LSAMP LTO1 LYN LYPD6 LYRM2 LYSET LYSMD3 LZIC MAD2L1BP MAGOHB MAJIN MAN2C1 MAOA MAP2K5 MAPDA MAPK1 MAPK1IP1L MAPK7 MAPK9 MAPKAP1 MAST4 MB MBP MCCC1 MCFD2 MCM10 MCM4 MCTP2 MDM4 MDP1 MEAF6 MED13 MED14 MED21 MED27 MEF2D MELTF METTL16 METTL18 METTL23 MFAP2 MFHAS1 MGP MIB1 MIER3 MMP2 MMUT MOAP1 MOB3B MOCS3 MOXD1 MPP7 MPV17 MPZL1 MRC2 MROH8 MRPL33 MRPS14 MRPS30 MS4A1 MS4A7 MSH3 MSI2 MTAP MTBP MTCL1 MTCL2 MTHFSD MTMR6 MYC MYCL MYL12B MYNN MYO1B MYO1G MYO5A MYOC MYSM1 NAA30 NAA38 NAALAD2 NACA2 NALCN NAPEPLD NARS1 NAV1 NBPF8 NCAM1 NCBP2 NDFIP2 NDUFA7 NDUFS1 NDUFS4 NDUFS7 NDUFV1 NEDD4L NEK6 NEXMIF NFIB NFKB2 NFYC NHLRC3 NIFK NIPBL NISCH NKAPL NLRP3 NMB NOG NOL6 NOL7 NOP10 NOTCH1 NOX3 NPNT NPR3 NR2F1 NR2F2 NRDE2 NRXN1 NSMAF NSMCE1 NSUN4 NT5E NUCB2 NUDT16 NUP210 NXF3 OCA2 OIP5 OLR1 OPN4 OPRM1 OR1A1 OR51B2 ORC1 OSGEP OSR2 OVOL2 P4HB PACSIN1 PAIP2 PAK2 PARP10 PARP16 PARVB PAWR PAX3 PAX5 PAX8 PCCA PCDHB13 PCDHGC4 PCNX1 PCP2 PCSK7 PCYT2 PDCD7 PDCL2 PDE3B PDE4A PDE4DIP PDE8B PDHB PDK1 PDPK1 PEX13 PEX16 PGBD2 PGGHG PGM5 PGR PHKA1 PHKB PHRF1 PI4K2B PICALM PIGL PIGN PIK3C3 PKM PKN2 PKNOX1 PKP4 PLA2G3 PLAC8 PLD4 PLEC PLEKHB1 PLEKHG2 PLEKHH2 PLEKHM1 PLEKHM2 PLIN1 PLK1 PLK3 PLXDC1 PMEPA1 PNMA8B PNN PNO1 PODN POLD3 POLI POLQ POLR1D POLR3E POTEM PPARA PPP1R12A PPP1R1B PPP1R3D PPP1R9B PPP2R3A PPP2R3C PPP2R5C PPP2R5E PPP3R1 PPP6R2 PRKAG2 PRKAR2A PRKCB PRLR PROC PROCA1 PROCR PRRC2B PRRG3 PSMB1 PSMC2 PSMG2 PSMG4 PTCH1 PTCHD1 PTGER2 PTP4A1 PTP4A3 PTPN3 PTPN9 PTPRK PYGB PYROXD1 QRSL1 QTRT2 R3HDM4 RAB17 RAB1A RAB23 RAB3IP RABEP2 RABGGTB RABL6 RALB RALGAPA2 RAPGEF3 RAPGEFL1 RARG RASA1 RASAL2 RASGRP4 RASL11B RASSF4 RBBP4 RBM27 RBM33 RBMS2 RBMS3 RCBTB1 RCN3 RDH10 RDH13 RDM1 REG4 RELCH REM1 RFC3 RFESD RGS6 RHOG RIIAD1 RIMKLA RING1 RNASE1 RNF157 RNF166 RO60 RPL18 RPL22L1 RPL37 RPL7 RPS11 RPS14 RPS27A RPUSD1 RRP1B RRP36 RSBN1L RSF1 RSPO1 RSPRY1 RTCB RUFY3 RUNX2 S100A12 S100A7A S1PR5 SACK1A SAP30L SARDH SATB2 SBK1 SBNO2 SCAMP1 SCARA5 SCARB1 SCT SEC22C SEC62 SEC63 SELENOT SERINC2 SERPINB8 SERPINB9 SERPINF1 SERTAD4 SETBP1 SETX SGCB SGCE SGMS1 SGPP2 SGSM2 SGTB SH3RF2 SHANK3 SHB SHC4 SIK1 SIM1 SIMC1 SIPA1 SIRAL1 SIRT5 SIX6 SKI SKP1 SLAMF1 SLC11A1 SLC12A6 SLC16A5 SLC17A9 SLC1A5 SLC22A2 SLC22A3 SLC24A1 SLC24A3 SLC25A16 SLC25A27 SLC26A2 SLC26A7 SLC2A8 SLC30A7 SLC35A5 SLC35G1 SLC38A10 SLC38A11 SLC3A1 SLC40A1 SLC41A1 SLC41A2 SLC45A3 SLC47A2 SLC4A9 SLC66A3 SLC6A19 SLC7A11 SLCO2A1 SLU7 SMAD2 SMAD4 SMAD5 SMDT1 SMURF1 SNRNP25 SNRNP70 SNRPA SNRPN SNTB2 SNW1 SNX21 SOCS7 SOD2 SOS2 SP8 SPAG16 SPAG9 SPATA20 SPATA31F1 SPECC1 SPECC1L SPG11 SPINK13 SPOCD1 SPOCK3 SPRY3 SPRYD7 SPTSSA SREBF2 SRI SRP72 SRRM2 SSBP2 ST3GAL1 ST3GAL2 ST6GAL1 ST8SIA3 STK17A STK38 STMN3 STN1 STPG1 STX6 STYK1 SUGCT SVBP SYAP1 SYBU SYCE1L SYN2 SYNE2 SYNJ2 SYT13 SYTL3 SYTL5 SZRD1 TAF10 TAF7 TAFA5 TAGAP TAP2 TAS2R14 TAS2R5 TBC1D1 TBC1D15 TBC1D5 TBX1 TCF12 TDRD6 TEAD1 TECR TENT5A TEX30 TFDP1 TFPI TGDS TGM3 THAP12 THBS2 THBS3 THEM4 THNSL2 THRAP3 THSD4 THTPA TIMM10B TIMM44 TINCR TIPIN TJP2 TJP3 TK2 TLK2 TM9SF3 TMC8 TMCC1 TMEM108 TMEM125 TMEM177 TMEM213 TMEM259 TMEM70 TMOD2 TMPRSS15 TNC TNFRSF13B TNFRSF21 TNFRSF8 TNFSF11 TNFSF8 TNIP3 TNP2 TNRC18 TNRC6C TNS3 TNS4 TOGARAM1 TOM1L1 TOM1L2 TP53INP1 TP53RK TPM1 TPRG1L TPRN TRABD2A TRAF3IP3 TRAP1 TRAPPC11 TRD TRIB1 TRIM13 TRIM21 TRIM32 TRIM33 TRIM39 TRIM6 TRIM62 TRIM67 TRIO TRMT1 TRMT44 TSEN2 TSFM TSG101 TSLP TSN TSPAN1 TSPAN11 TSPAN12 TTC22 TTC38 TTLL11 TUBG2 TWF1 TXLNA TXNL1 U2SURP UBAP1 UBAP2 UBE2D2 UBE2D3 UBE2G2 UBE2J1 UBE2J2 UBE3D UBL7 UBN2 UBQLN3 UBXN10 UBXN6 UCMA UGGT2 UROD USP14 USP18 USP2 USP24 USP6NL UTS2B VASH2 VASP VCF2 VGLL3 VPS13C VTI1A WASHC5 WASL WDR47 WFDC10A XIAP XPA XPNPEP1 XPNPEP2 YBX2 YY1 ZBED11 ZBTB10 ZBTB39 ZCCHC3 ZCCHC7 ZDHHC23 ZDHHC5 ZFHX4 ZFP2 ZFP82 ZFPM2 ZFR ZFTA ZFYVE26 ZG16B ZGRF1 ZKSCAN4 ZKSCAN7 ZMAT3 ZMYND8 ZNF148 ZNF214 ZNF24 ZNF276 ZNF285 ZNF30 ZNF300 ZNF322 ZNF347 ZNF407 ZNF41 ZNF414 ZNF440 ZNF574 ZNF585B ZNF594 ZNF689 ZNF766 ZNF784 ZNF789 ZNF81 ZNF827 ZNF92 ZSCAN16 ZSCAN29

Column: 1756-0500-4-471-S5.XLS-sourceBatch660110-Follicular_lymphoma_survival_analysis_Dave_S_S_et_al
Caption: In the total of 7**5**  Additional file 5Table S4. 72 differentially expressed gene sets  Click here for file
Genes (1252): AADACL2 AAK1 AAR2 ABAT ABCF1 ABHD6 ABRACL ABTB1 ACADSB ACADVL ACKR5 ACMSD ACSBG1 ACSL3 ACSS1 ACSS3 ACTN1 ACTN4 ACTR3 ADAM19 ADAMTS7 ADCK5 ADCYAP1R1 ADGRB2 ADGRE1 ADGRG2 ADGRG3 ADPRH AFG2A AFG2B AGER AGGF1 AHSP AJAP1 AKAP1 AKAP11 AKAP5 AKR1C3 ALAD ALCAM ALDH2 ALDH4A1 ALG2 ALKAL2 ALKBH7 ALX1 ALX3 AMD1 AMHR2 AMN1 ANAPC11 ANKH ANKRD11 ANKRD16 ANKRD18A ANKRD22 ANKRD33 ANKRD42 ANTXR1 ANXA1 AP1G1 APBB2 APH1A APLP2 APOD AQP4 ARAF ARAP3 AREG AREL1 ARF6 ARFGEF1 ARFGEF3 ARHGAP19 ARHGAP28 ARHGAP30 ARHGAP5 ARID4B ARID5A ARL1 ARPC4 ARSA ASAP3 ASB12 ASB13 ASB8 ASF1A ASMTL ASPHD2 ATAD1 ATAT1 ATG4A ATP1B3 ATP6V1F ATP6V1G3 ATP8B1 ATP8B2 ATPAF2 ATRNL1 ATXN1L AUNIP AUTS2 AVEN AVPI1 B3GALT5 BAD BAG1 BAG2 BAG6 BCAS4 BCL2L14 BCLAF1 BCORL1 BDKRB1 BEST2 BLOC1S3 BORCS7 BRWD3 BST1 C10orf53 C11orf24 C1QA C1QB C1orf116 C1orf174 C1orf52 C2orf80 C3AR1 C3orf38 C3orf52 CA13 CAB39 CACNA1G CACNG3 CACNG8 CACYBP CAD CALCA CAMSAP1 CAPZB CASD1 CASKIN1 CASKIN2 CASP10 CASP2 CASZ1 CATSPERE CBL CBR4 CBY3 CCDC120 CCDC127 CCDC137 CCDC18 CCDC186 CCDC198 CCDC22 CCDC28A CCDC43 CCDC57 CCDC85A CCDC85B CCDC86 CCDC93 CCL1 CCL13 CCL26 CCL8 CCNB2 CCNY CD244 CD247 CD300LG CD33 CD47 CD5L CDC14B CDC42EP3 CDC50A CDCP1 CDH11 CDH3 CDIP1 CDK5RAP2 CDKN1C CDO1 CDON CDX4 CEACAM7 CEBPA CELF4 CEND1 CENPC CEP72 CFAP20 CFAP418 CFLAR CGGBP1 CHAC1 CHCHD3 CHD6 CHIC2 CHRM4 CHST2 CIMIP2A CIMIP6 CLASP1 CLCA2 CLCN3 CLDND1 CLEC2L CLIP1 CLN6 CLN8 CLSTN2 CLXN CLYBL CMBL CMKLR1 CMTM6 CNGA3 CNIH4 CNOT11 CNOT6L CNPY2 CNPY4 COA1 COBLL1 COL12A1 COL1A2 COL4A1 COL5A2 COLGALT2 COMTD1 COPE COQ7 CORIN CORO2A CPA3 CPA4 CPNE2 CPT1A CRELD2 CRIP2 CRLF3 CRP CRTAP CRYBA1 CRYBB1 CRYBB2 CRYGA CSF1 CSN1S1 CSNK1A1 CSNK1E CSRNP3 CSTF3 CTBS CTNS CTSB CTSG CUL2 CX3CL1 CXCL1 CXCL14 CXCL6 CXorf65 CYP2C18 CYP4V2 DAB2IP DCHS2 DCP1A DDHD1 DDI2 DDIT3 DDO DDX18 DDX31 DDX56 DENND6A DEPDC5 DHRS7 DHRS7C DHX32 DICER1 DKC1 DKK2 DLG1 DLG2 DLX4 DNAH1 DNAH6 DNAJB13 DNAJC10 DNAJC16 DNAJC19 DNAJC21 DNM1L DNM2 DOCK10 DOCK2 DOCK7 DPM2 DRC1 DRC5 DRC8 DSCC1 DST DUS3L DUSP28 DUSP3 EAPP EBF1 EDA EDIL3 EEF1AKMT2 EEPD1 EFHC2 EGFR EGLN1 EIF2AK3 EIF4E3 ELAVL3 ELF3 ELF4 ELP3 EMC9 ENDOD1 ENO2 ENPP1 ENSA ENTR1 EPB41L4B EPC1 EPHX1 EPM2AIP1 EPS15 EPX ERC1 ERGIC2 ERI1 ERLEC1 ESRP1 ESRRA ESYT1 ETFDH ETNK1 EVI5L EXD3 EXOC5 EXOC6 EXOG EZH1 F2RL2 FAABTP FAM131C FAM13B FAM13C FAM153A FAM194C FAM20A FAM219A FAM32A FAM76B FAM89B FATE1 FBXL4 FBXO10 FBXO31 FCGR3B FCHO1 FERRY3 FEZ1 FGD6 FGF14 FGF19 FGFR2 FGFR4 FIBCD1 FKBP11 FKRP FLACC1 FLVCR1 FMNL3 FNBP1 FNDC1 FOSL1 FOXI1 FOXL1 FOXN1 FRAS1 FRMD4A FRMPD4 FRS2 FSHR FTH1 FUBP1 FUT7 FYRD1 FZD2 G2E3 GAL3ST1 GALNT5 GALR2 GATA6 GBE1 GCM2 GCN1 GCNA GDF5 GEMIN8 GFM2 GFUS GGTA1 GID4 GIMAP7 GINS4 GIT2 GJC1 GJD2 GLA GLCE GLG1 GLIPR1 GLRA3 GLRX2 GLT8D1 GNAQ GNAT1 GNB3 GNPTG GOPC GOSR2 GPATCH4 GPLD1 GPR176 GPR3 GPR39 GPR45 GPSM2 GRAMD4 GRIK4 GRM2 GSK3B GSKIP GSX1 GTF2A2 GXYLT2 GZMH H1-2 H2BC12 H6PD HACD2 HACE1 HAL HBEGF HBP1 HBZ HDDC3 HDIP1 HEBP2 HECA HECW2 HELZ2 HERC4 HES2 HEXD HGSNAT HID1 HLA-DQB2 HLCS HMGCS2 HMOX1 HNRNPA3 HNRNPD HOXB1 HOXB13 HOXB2 HOXD12 HOXD9 HPD HPF1 HS1BP3 HS3ST2 HSD17B10 HSPA14 HSPA5 HSPB8 HTR7 HTRA3 HYCC2 IAPP ICOS IDH3B IDS IER3IP1 IFNAR1 IFNG IFT25 IFT27 IFT54 IGF2BP1 IGFBP7 IGFLR1 IGL IKZF1 IL33R IL36R ILK IMPA2 IMPDH1 ING2 ING5 INO80D INPP5J INTS7 IPMK IRAG1 ISYNA1 ITGB6 ITPKB JAM3 JCAD JOSD1 JPH1 JRK KAT6B KCMF1 KCNA10 KCNAB3 KCND1 KCND3 KCNE1 KCNG1 KCNJ12 KCNK13 KHDRBS2 KIAA1549L KIF12 KIF16B KIF19 KIRREL2 KLB KLC1 KLF12 KLHL11 KLHL26 KLHL28 KLHL31 KLHL36 KLK13 KMT5B KNDC1 KPNA4 KRT15 KRT19 KRT25 KRT76 KRT86 KRTAP4-6 KSR2 L1CAM L3MBTL1 LALBA LAMA3 LAMB4 LAMTOR2 LAMTOR3 LAMTOR5 LATS2 LAX1 LBP LCOR LCP1 LDLR LECT2 LEFTY2 LGALSL LGMN LIAS LILRA4 LILRB5 LIMD1 LIPA LIPH LIX1 LIX1L LLPH LOC728743 LOXHD1 LPP LRATD2 LRBA LRCH1 LRCH3 LRFN1 LRIT1 LRP3 LRP5 LRP6 LRPPRC LRRC1 LRRC15 LRRC17 LRRC40 LRRC75A LRRCC1 LSAMP LSG1 LSM1 LSM14A LYPD6 LYSMD2 LZTFL1 MAB21L1 MACIR MALL MAP2K1 MAP2K5 MAP3K13 MAP3K2 MAP3K20 MAP4 MAP4K2 MAP4K4 MAP7D2 MAPK1 MAPK8 MAPKAPK5 MARCKS MARCKSL1 MAS1 MASP1 MB21D2 MBD2 MBD4 MBOAT2 MCM3AP MCMBP MDM4 MEAF6 MED1 MED17 MED23 MED29 MED8 MEF2C MEGF6 MESD METTL13 METTL9 MFAP4 MGP MICALL1 MICOS13 MIER1 MIGA1 MIS18BP1 MITF MIXL1 MKLN1 MKX MLLT1 MMAA MOB1B MOB3A MOBP MOCS3 MOS MPC1 MPP2 MPP3 MPP7 MPRIP MRPS7 MT3 MTF2 MTHFD1 MTHFD2 MTHFR MTMR12 MTMR3 MTRF1 MTSS1 MUC7 MYDGF MYF5 MYL11 MYL7 MYT1L MZB1 NAA10 NAA25 NACAD NAGLU NALF1 NARS1 NCR2 NDN NDUFA8 NDUFAF4 NDUFS1 NDUFS7 NEK4 NEK6 NELL2 NEUROD6 NEXMIF NF1 NFAM1 NFKBIB NFXL1 NFYA NIN NINJ1 NKX3-1 NLRP4 NNT NOG NOL4L NOP16 NOP2 NR0B1 NRL NRP2 NSFL1C NSMCE1 NUBPL NUDT12 NUDT14 NUDT7 NUFIP2 NUMB NUP153 NXPE3 OASL OGN OPA3 OPN1SW OR10H3 OR2B6 OR2J3 OR7A10 ORAI2 OSBPL10 OSBPL8 OSTF1 OSTM1 OTUD4 P2RY8 PAK3 PAM16 PANK4 PARP14 PARVB PAWR PAX7 PBLD PCBP2 PCCA PCDH11X PCED1A PCIF1 PDE1C PDE3B PDE6D PDHA1 PDHB PDK1 PDLIM2 PDLIM5 PDXDC1 PDXK PDZD9 PFDN6 PFKFB2 PGAM2 PGAP4 PGLYRP4 PHF20L1 PHKA2 PHOSPHO1 PHYH PI15 PIGB PIGR PIK3CG PIKFYVE PITPNA PITPNC1 PITX3 PKD2 PKDREJ PLA2G7 PLAAT5 PLCD1 PLD4 PLEKHM3 PLIN2 PLIN5 PLXNA4 PMEPA1 PML PNISR PNMA2 PNMA8B PNPLA5 PNRC1 POFUT3 POLR1A POLR1C POLR3C POU2F3 PPCS PPM1K PPM1M PPP2CA PPP2R1B PPP2R2A PPP4R2 PRDM16 PRDX3 PRDX4 PRELP PRF1 PRIM1 PRKAG2 PRKCH PRLR PROX1 PRPF18 PRPSAP2 PRR32 PRSS23 PRY PSCA PSMA2 PSMD6 PSMG4 PTAFR PTBP3 PTGFRN PTH1R PTPN1 PTPN18 PTPN21 PTPN5 PTPRA PTRH2 PTS PURA PYGL PYGO1 RAB1A RAB3IL1 RAB40A RAB5A RAB8B RABEP2 RABEPK RABL3 RALGAPB RAP2A RAPGEF6 RAPH1 RARS2 RASL10B RASL11B RBCK1 RBL2 RBM25 RBM26 RBM46 RBMS2 RBMX2 RBX1 RCAN3 RCE1 RDH11 RDH16 REC114 REG1A RETREG3 RFTN1 RFX7 RGS1 RGS6 RHOBTB3 RHOV RIC8B RIIAD1 RIMKLB RIPK2 RIPOR2 RMND5B RND2 RNF103 RNF111 RNF114 RNF139 RNF14 RNF166 RNF19A RNF19B RNF212B RNF44 RNF5 ROM1 RORA RPAP3 RPH3AL RPL10 RPL10A RPS21 RPS6 RPS6KA6 RS1 RSAD1 RTCA RXFP3 RXRG S100B SACK1A SACM1L SAGE1 SAP30BP SBF1 SBNO1 SBSPON SCAF8 SCAMP1 SCARA5 SCG5 SCGB1A1 SCN10A SCN1A SCRN1 SCRT1 SCYL2 SDC1 SDHAF1 SEC22B SEC22C SEC23B SEC23IP SEC24B SECISBP2L SELENOI SELENOT SEMA4C SEMA4G SENP6 SERPINB13 SESTD1 SETDB2 SF3A1 SFPQ SGPP1 SGPP2 SHMT1 SIAH2 SIGMAR1 SIN3A SIPA1 SIPA1L1 SIRT5 SIX2 SKIC8 SLAIN2 SLC12A3 SLC16A9 SLC18A3 SLC1A5 SLC22A13 SLC22A7 SLC25A37 SLC25A42 SLC2A13 SLC2A4RG SLC2A9 SLC35A5 SLC35C1 SLC35F5 SLC38A10 SLC38A5 SLC38A7 SLC39A2 SLC43A1 SLC44A3 SLC45A3 SLC52A3 SLC6A15 SLC6A2 SLC6A3 SLC7A11 SLC8A1 SLC9D1 SLFN12 SLFN5 SLIT1 SLIT3 SLITRK1 SLN SLX4 SMARCA4 SMARCC1 SMARCE1 SMDT1 SMG5 SMR3A SNN SNX27 SORL1 SOS1 SOWAHC SOX15 SOX2 SOX4 SP2 SP3 SP8 SPAM1 SPARC SPATA31D1 SPG11 SPINT1 SPIRE1 SPMIP9 SPPL2B SPR SPRTN SPTSSA SPTY2D1 SQSTM1 SRARP SRGAP3 SRI SRSF10 SRSF4 SSR4 ST6GALNAC4 ST7 STAG1 STAT5B STK17B STK38 STK39 STK4 STN1 STRN STRN3 STX11 STYX SULF1 SULT1E1 SULT4A1 SV2C SVBP SWAP70 SYN2 SYNCRIP SYT3 TAF3 TANGO2 TANK TAS2R4 TAS2R8 TBC1D15 TBC1D4 TBX15 TBX21 TBX6 TCAIM TCN2 TCP10L TDRD12 TEAD1 TENT2 TENT5C TERF2 TEX9 TFAM TFDP1 THAP3 THOC6 THSD4 THUMPD1 TIFA TKTL2 TLCD1 TLL2 TLR5 TLR8 TLX3 TM4SF20 TM6SF1 TM6SF2 TM9SF1 TMC6 TMED6 TMEM106A TMEM14A TMEM151A TMEM175 TMEM184B TMEM207 TMEM260 TMEM38B TMEM41B TMEM63A TMEM64 TMEM67 TMEM92 TMEM97 TMT1B TNFRSF4 TNNC1 TOP2B TOP3A TPM3 TRA2A TRAPPC6B TRIM26 TRIM58 TRIM66 TRIM9 TRIP11 TRIP4 TRMT61A TRMT9B TRNP1 TRPC3 TRPM3 TSLIG3A TSPAN12 TSPAN2 TSPYL4 TSR3 TTC12 TTC14 TTC36 TTC38 TTC39B TTLL10 TTLL3 TTYH1 TTYH2 TUBGCP3 TULP3 TXK TXLNB TXNL1 UBAP1 UBASH3B UBB UBE2D4 UBE2E1 UBIAD1 UBL4A UBR1 UBR2 UBR4 UBR7 UCK1 UCKL1 UFC1 UFL1 ULBP1 URI1 UROS USP28 USP6NL UTP23 VAMP5 VANGL1 VARS2 VASH1 VAV3 VCPKMT VN1R3 VPREB1 VPREB3 VPS54 WDFY1 WDR12 WDR33 WDR72 WDR82 WDTC1 WFDC10A WIPF1 WNT11 WRN XAB2 XBP1 XCR1 YLPM1 YTHDC1 YTHDC2 ZBTB11 ZBTB35 ZBTB44 ZC2HC1A ZC3H13 ZC3H6 ZDHHC21 ZEB2 ZFAND4 ZFAT ZFHX4 ZGRF1 ZIC1 ZNF148 ZNF174 ZNF234 ZNF268 ZNF287 ZNF292 ZNF318 ZNF319 ZNF35 ZNF436 ZNF45 ZNF461 ZNF493 ZNF506 ZNF589 ZNF594 ZNF605 ZNF609 ZNF614 ZNF654 ZNF667 ZNF677 ZNF689 ZNF70 ZNF705G ZNF706 ZNF738 ZNF749 ZNF780A ZNF789 ZNF792 ZNF8 ZNF805 ZNF821 ZNF844 ZNF850 ZSCAN32 ZSWIM1 ZXDC ZZZ3

Column: 1756-0500-4-471-S5.XLS-sourceBatch660110-DLBCL_subtype_Rosenwald_A_et_al_2002
Caption: In the total of 7**5**  Additional file 5Table S4. 72 differentially expressed gene sets  Click here for file
Genes (1030): A4GALT ABHD13 ABHD4 ABR ABTB1 ACAP1 ACAP2 ACKR1 ACKR3 ACO2 ACOT7 ACTB ACTG1 ACTR2 ACY1 ADAM17 ADAM19 ADAMTSL4 ADAT2 ADD1 ADD3 ADK ADORA2A ADRB2 ADSS2 AICDA AIF1 AIM2 AK1 AKAP12 ALDH1A1 ALDH1A3 ALDH2 ALDH3A1 ALDH3A2 ALDH5A1 ALOX5 AMACR ANKRD12 ANP32A AP1AR APAF1 APEX1 APRT APTX ARHGDIB ARIH2 ARL4C ARPC2 ARRB2 ASH1L ASPM ATE1 ATF3 ATG12 ATM ATOSA ATP5IF1 ATP5MG ATP5PF ATP6V0B ATR AURKA AURKB B4GALT1 B4GALT2 BACH2 BAG1 BAG3 BAK1 BAP1 BARD1 BCAS4 BCAT2 BCL11A BCL2 BCL2L1 BCL3 BCL6 BCL7A BCR BHLHE40 BICDL1 BIN1 BIN2 BIRC2 BIRC3 BIRC6 BLM BLNK BMAL1 BMF BMI1 BMP7 BMPR2 BNIP3L BPTF BRI3 BRI3BP BRWD1 BST2 BTN3A2 BUB1 BZW1 C5AR1 C7 CAB39 CALCOCO2 CALM2 CALR CAMK1 CAMK2D CAMP CAND1 CASP1 CASP10 CASP3 CASP4 CASP6 CASP8 CBLB CBX5 CCDC86 CCDC88A CCL11 CCL13 CCL18 CCL2 CCL21 CCL3 CCL4 CCL5 CCNB1 CCND2 CCND3 CCNE1 CCNE2 CCNG1 CCNG2 CCNH CCNI CCR1 CCR2 CCR5 CCR7 CCRL2 CD14 CD151 CD180 CD1A CD2 CD200 CD22 CD24 CD27 CD33 CD34 CD36 CD37 CD3D CD3E CD3G CD44 CD47 CD48 CD5 CD53 CD59 CD63 CD69 CD72 CD79A CD79B CD81 CD83 CD86 CD8B CD9 CDC25C CDC42SE2 CDK1 CDK17 CDK2 CDK6 CDK7 CDKN1A CDKN1B CDKN2C CDKN2D CDKN3 CDT1 CEBPB CENPE CENPF CEP85L CETN3 CFLAR CHD1 CHKA CIC CISH CKLF CLCF1 CLEC2B CLEC2D CLGN CLINT1 CLK3 CMPK1 CNOT6L COASY COL16A1 COL1A2 COL3A1 COL6A1 COPS5 CORO1A COX15 CPNE5 CR2 CREBBP CREM CRLS1 CS CSF3R CSNK1A1 CSNK1G2 CSTB CSTF3 CTC1 CTH CTLA4 CTR9 CTSA CTSF CTSG CTSL CTSS CUL4B CUX1 CX3CL1 CXCL10 CXCL12 CXCL13 CXCL2 CXCL9 CXCR4 CXCR5 CXCR6 CYFIP2 CYP2E1 CYP3A7 CYP51A1 CYRIA CYTH1 CYTIP DAAM1 DAPK1 DAPK2 DAPP1 DCAF8 DCK DCTD DCXR DDB1 DDB2 DDIT3 DEK DENND3 DENR DEPDC1 DFFA DGUOK DHFR DHRS9 DMD DNAJA4 DNAJB9 DNAJC10 DNAJC12 DNAJC7 DNASE1L3 DNMT1 DNPH1 DOCK2 DOK1 DPH2 DPYD DPYSL3 DTX1 DUSP5 DUSP7 DVL3 DYRK1A DYRK4 E2F5 EBF1 EEF2K EEIG1 EHBP1L1 EIF2B1 EIF2S1 EIF3B EIF3H EIF4EBP1 EIF4G1 ELF1 ELL2 ELOA ELOVL5 EML4 EML6 ENC1 ENG ENPP1 ENPP2 ENTPD1 EP300 EPHB1 EPHB6 ERCC1 ERCC5 ERG28 ESRRA ETS2 ETV4 ETV5 ETV6 EZR FABP5 FAIM FAM3C FAP FASTKD4 FBXO25 FCER1G FCGR1A FCGR2A FCGR2B FCGRT FCRL1 FCRL2 FCRL3 FCRL5 FEM1B FEN1 FERMT2 FGFR1 FGFR1OP2 FKBP11 FLT3LG FN1 FNBP1 FOXO1 FOXP1 FPR2 FRMD6 FTH1 FTL FUT8 FYRD1 FZD6 G6PD GALE GAPDH GBP1 GBP2 GEM GFI1 GLIPR1 GLO1 GLS GNAQ GNB2 GNG10 GNGT2 GNL3 GNLY GOLGA8A GOLM1 GOT1 GOT2 GPR183 GPX1 GPX4 GRAP GSK3A GSS GSTA4 GSTM2 GSTM4 GSTO1 GSTP1 GSTZ1 GTF2I GZMA GZMB H1-2 H2AC19 HACD2 HBA1 HCLS1 HDAC1 HDAC3 HDAC7 HDDC2 HDHD3 HECTD4 HELZ HIF1A HIVEP1 HK1 HLA-A HLA-B HLA-DMB HLA-DPA1 HLA-DPB1 HLA-DQA1 HLA-DRA HLA-DRB1 HLA-E HMCES HMGB1 HMGB2 HMGN1 HMGN2 HOMER2 HOXC4 HP1BP3 HPRT1 HRK HS2ST1 HSD17B12 HSP90B1 HSPA1A HSPA1L IARS2 ICAM1 ICAM3 ICOSLG ID2 ID3 IDH3A IER3 IER5 IFI44L IFI6 IFIT5 IFITM1 IFITM2 IFITM3 IGBP1 IGF2 IGF2R IKBKE IKZF1 IL10RA IL10RB IL11RA IL15 IL15RA IL16 IL1RAP IL24 IL2RA IL2RB IL32 IL4R IL6 IL6R IL6ST IL7 IMPDH1 INPP4A INSR IRAG2 IRAK1 IRF1 IRF2 IRF3 IRF4 IRF8 IRF9 IRS1 ISG15 ITGA3 ITGA4 ITGAE ITGAL ITGB5 ITGB7 ITM2B ITSN2 JAK2 JPT1 JUN JUNB JUP KCNN3 KCTD3 KIF11 KIZ KLF10 KLF13 KLF6 KLHL5 KLHL6 KMT2A KNL1 KRT18 LAG3 LAIR1 LAMP1 LAT LBH LBR LCK LDHA LEPROTL1 LGALS1 LHFPL2 LILRA2 LILRA4 LIMD2 LIMK2 LITAF LMNB1 LMO2 LPP LRRC47 LRRK1 LSP1 LTB LY6E LY75 LY86 LY9 LYN MADD MAF MALL MAN2A1 MAP2K1 MAP2K4 MAP3K11 MAP3K14 MAP3K5 MAP4K1 MAP4K2 MAPK10 MAPK13 MAPK14 MAPK6 MAPK8 MAPKAPK3 MAPRE2 MARCKS MARCO MARF1 MAST2 MATR3 MBNL2 MCAM MCC MCUB MDH1 MDM2 MDN1 MED13 MED15 MEF2A MEF2C MEF2D MEX3C MFHAS1 MGAT1 MGLL MGST1 MGST3 MICA MIS18BP1 MKI67 MLLT3 MME MMP11 MMP17 MMP2 MMP7 MMP9 MNAT1 MNDA MOB3A MPG MPV17 MRC1 MRS2 MS4A1 MSH6 MSX1 MT1H MT2A MTA1 MTA2 MTF2 MTHFD1 MTHFD2 MTMR2 MTMR9 MX1 MX2 MXD3 MYB MYBL1 MYC MYCBP2 MYD88 MYL2 MYLIP MYO1E NAA50 NAALADL1 NABP1 NAGLU NAMPT NBN NCF2 NCOA3 NCOR2 NDE1 NDUFC2 NDUFV2 NEIL1 NEK2 NEK3 NEK6 NEMP1 NET1 NFATC4 NFKBIA NFKBID NFKBIE NFYA NIN NIPA2 NKG7 NLRC5 NME4 NOC3L NOMO1 NPAT NPM3 NR1D1 NR3C1 NTHL1 NUMA1 OAS1 OAS2 OAT OGG1 OPA1 OS9 OSBPL3 OSBPL8 OSTF1 P2RY10 P2RY8 PAG1 PAIP2 PAK1 PAK2 PARP1 PARP10 PARVG PASK PAX5 PBK PCDHGC3 PCNA PCNX1 PCOLCE2 PCSK7 PDCD4 PDE4B PDIA5 PDK3 PEA15 PECAM1 PEG10 PELI1 PGD PIEZO1 PIK3C3 PIK3CG PIK3R1 PIM1 PLCG2 PLCL2 PLK1 PLK3 PLOD2 PMAIP1 PML PNP POLB POLD2 POLI POLR1C POPDC2 POSTN POU2AF1 POU2F1 POU2F2 PPIB PPM1A PPP1CA PPP1R2 PPP1R9B PPP2CA PPP2R2A PPP2R3B PPP3CA PPP3CB PPP3CC PPP4C PPP6C PPP6R2 PRDM1 PRDM2 PRDX4 PRKAB1 PRKACB PRKCB PRKCD PRKCE PRKCSH PRKCZ PRKD1 PRKG1 PRMT1 PSMB10 PSME1 PTCH1 PTGS1 PTK2 PTK2B PTP4A1 PTPA PTPN1 PTPN12 PTPN13 PTPN18 PTPN2 PTPN22 PTPN4 PTPRA PTPRC PTPRE QSOX1 RAB11FIP4 RAB31 RAB35 RAB3GAP2 RABAC1 RAC1 RAD17 RAD21 RAD51 RALGAPB RALGDS RAP1A RAP1B RAPGEF5 RARG RASAL3 RASSF5 RBBP4 RBL1 RBM4B RBMS1 RCBTB2 RCOR3 RCSD1 REL RFC3 RFTN1 RGS13 RGS16 RHOC RHOF RHOH RIN3 RIPK3 RLF RMI1 RMND5B RNASET2 RNGTT RPA3 RPL10 RPL21 RPL32 RPL8 RPLP1 RPP25 RPS12 RPS18 RPS20 RPS4X RPS6 RPS6KA1 RPS6KB1 RRM1 RRM2B RUBCNL RUNX1 RUNX2 RUNX3 RYBP RYK S100A4 SARAF SAT1 SCAF4 SCD SEC23IP SEL1L3 SELENOT SELL SENP5 SGK1 SH2B2 SH2D3C SH3BP5 SH3KBP1 SH3YL1 SHFL SIAH2 SKAP1 SLA SLAMF1 SLC17A9 SLC1A1 SLC25A5 SLC2A3 SLC2A5 SLC3A2 SLC7A5 SLC8B1 SLC9A5 SLCO3A1 SLFN11 SMAD4 SMAD5 SMAD7 SMC2 SMC6 SMCHD1 SMYD5 SNRK SNRNP70 SNTB2 SNW1 SNX18 SNX29 SNX5 SOCS5 SOD2 SORL1 SOX4 SP100 SP140 SPARC SPARCL1 SPCS3 SPI1 SPIB SPRED2 SQOR SREBF2 SRP9 SSR1 SSR3 SSR4 ST13 ST3GAL1 STAG2 STAG3 STAM STAP1 STAT4 STAT5A STAT6 STK11 STK17A STK3 STK38L STK39 STRBP STX11 STX3 SUB1 SUMO1 SWAP70 SYK TACC1 TAF2 TAOK3 TAP1 TAPBP TARP TASL TBC1D4 TBL1X TCEA1 TCF3 TCIRG1 TEC TFAP4 TFRC TGFB3 TIMM44 TIMP2 TIMP3 TK1 TK2 TLR10 TLR9 TM7SF3 TMED8 TMEM106C TMEM165 TNC TNFAIP3 TNFRSF11B TNFRSF14 TNFRSF1B TNFRSF25 TNKS TNRC6C TOMM34 TOP2A TOX TP53 TP53I11 TRA2A TRADD TRAF3IP3 TRAF5 TRAM2 TRIB2 TRIB3 TRIM22 TRIO TSC22D3 TSG101 TTC3 TUBA1B TUBA4A TUFM TWF1 TWF2 TXN TXNRD1 TYK2 TYROBP U2AF2 UAP1 UBA7 UBE2A UBE2H UBE2L6 UBE2Z UBQLN2 UBR2 UBR7 UCK2 UCP2 UGCG UGP2 UHRF1 UNC93B1 UPP1 UQCRB UQCRC1 UROS USP22 USP9X UVRAG VAC14 VAMP5 VASP VBP1 VCL VEGFA VEGFB VEGFC VIM VNN2 VPREB3 VRK1 VWF WARS1 WASF3 WASHC4 WDR1 WDTC1 WEE1 WIPF1 WNT2 WSB2 XBP1 XCL1 XPO1 XRCC4 XRN1 YES1 YTHDC2 YWHAQ YWHAZ ZAP70 ZBTB14 ZBTB44 ZCCHC10 ZFAT ZFP36 ZFP36L2 ZHX2 ZNF135 ZNF200 ZNF608
